Gene lists read by software from the paper's tables and supplementary files (Rummagene). Names were converted to human gene symbols, whatever the organism studied; row order is not kept.

Genes (1116): AARS1, ABHD15, ABHD2, ACAT2, ACOT13, ACOT2, ACOT7, ACOT9, ACTA2, ADAM10, ADAM15, ADAM19, ADAMTS2, ADCY3, ADCY7, ADCYAP1R1, ADK, ADORA2B, ADRA1B, ADRA2A, ADSS1, AEBP1, AEN, AFAP1, AFF2, AGA, AGPAT1, AGPS, AHCYL2, AHDC1, AHNAK, AIF1L, AK1, AK4, AK5, AK6, AKIP1, ALDH3B1, ALG5, ALG8, ALMS1, ALOX5, AMZ1, ANAPC4, ANK1, ANKRD34A, ANKRD52, ANO10, ANP32E, ANXA3, AP1S1, AP1S2, AP3S1, APBB1IP, APCDD1, APIP, ARF4, ARFIP2, ARHGAP18, ARHGAP25, ARHGAP39, ARHGAP6, ARL1, ARL11, ARL2, ARL3, ARL6IP4, ARPC1B, ARPC4, ARPC5, ARSB, ASAP3, ASCC1, ASCC2, ASF1B, ATIC, ATOSB, ATP10A, ATP6AP1, ATP6AP2, ATP6V0C, ATP6V1C1, ATXN10, AUNIP, AVPR1A, AXL, B4GALNT1, BACE1, BAIAP2, BASP1, BBS12, BBS5, BCKDK, BDKRB2, BDNF, BEX3, BHLHE40, BHLHE41, BIN1, BIRC5, BIVM, BLTP3B, BMAL1, BMP1, BMPER, BOLA3, BORA, BRD3OS, BRSK1, BSCL2, BSG, BTBD19, BTBD8, BUD31, C11orf24, C18orf21, C19orf33, C1orf198, C6orf89, C9orf43, CA12, CACNA2D1, CACNB3, CAD, CADM4, CALD1, CALU, CAMK2G, CAP2, CAPG, CAPN1, CAPZB, CARD9, CAV1, CAVIN1, CAVIN3, CBR3, CC2D1B, CCDC34, CCDC6, CCDC88A, CCM2, CCN2, CCN4, CCN5, CCNE2, CCT7, CD109, CD24, CD248, CD300LB, CDC25A, CDC25B, CDC34, CDC42BPG, CDC42SE1, CDCA3, CDCA7, CDCA7L, CDH3, CDIPT, CDK4, CDK5, CDK6, CDK8, CDKN2C, CDKN3, CDT1, CEBPZOS, CENPK, CENPN, CEP170B, CEP19, CEP250, CERCAM, CERS2, CFAP410, CFAP418, CFAP45, CFL1, CHAC1, CHD3, CHN1, CHST1, CHST11, CHST12, CIP2A, CITED2, CKS2, CLBA1, CLCF1, CLIP3, CLMP, CLSTN1, CNN2, CNNM4, CNOT12, CNOT9, CNPY2, COL16A1, COL1A1, COL1A2, COL24A1, COL4A2, COL5A1, COL7A1, COLEC12, COLGALT1, COMMD3, COP1, COPA, COPB2, COPG1, COPS7B, COQ3, COQ7, COQ9, CORO1C, CORO6, CPEB1, CPOX, CPQ, CREB3, CRELD1, CRISPLD2, CRLF1, CS, CSF1, CSF2RA, CSNK1G1, CSPG4, CSRP1, CTBS, CTC1, CTHRC1, CTSA, CTSB, CTSD, CTSS, CTXN1, CUEDC2, CUL7, CUX1, CX3CL1, CXADR, CYB5R1, DACT3, DAGLB, DAP, DBN1, DCAF4, DCBLD2, DCLK1, DCTD, DCTPP1, DCXR, DDB1, DDIT4L, DDX39A, DEF6, DEF8, DENR, DEPDC1, DERA, DGLUCY, DHFR, DHPS, DHRS13, DHRS9, DIAPH2, DKK2, DLG1, DLG3, DLG4, DNAJB11, DNAJC10, DNAJC25, DNASE1L1, DNMT3A, DOCK11, DOK5, DOLPP1, DPEP1, DSN1, DSTN, DTNB, DTWD1, DUS2, DUSP18, DUSP4, DUSP5, DUT, DYNC2I1, DYNLRB1, DYNLT2B, DZIP1L, E2F7, EBAG9, ECHDC1, EDEM1, EEF1D, EEF1G, EEF2K, EFEMP2, EGFR, EHD2, EIF1AX, EIF2S1, EIF4E, EIF4G1, EIF5A, ELAPOR2, ELFN1, ELMO1, ELMO2, ELOVL1, ELOVL6, ELP2, EMB, EMILIN2, EMP1, EMX2, ENC1, ENO1, ENO3, ENOPH1, ENTPD7, EPB41L1, EPB41L4A, EPHA2, EPHB2, EPHB3, EPRS1, ERCC1, EREG, ERO1B, ESYT2, ETFRF1, EXOC4, EXT2, EXTL2, F3, FABP5, FADS3, FAF2, FAM110C, FAM114A1, FAM131A, FAM168A, FAM174C, FAM20C, FAM217B, FAM234B, FAM89B, FAM91A1, FANCI, FANCL, FANCM, FARP1, FARP2, FBLN2, FBXO17, FBXO34, FEZ1, FGD1, FGF2, FGFR1, FGFRL1, FHL1, FHL3, FILIP1L, FJX1, FKBP10, FKBP2, FLNB, FLNC, FLRT2, FMOD, FMR1, FOXC2, FOXM1, FOXS1, FRAS1, FRK, FRMD6, FRY, FSCN1, FSTL1, FTL, FZD2, FZD7, GABRB1, GALE, GALK2, GALM, GALNS, GALNT10, GALNT2, GAPDH, GAREM2, GARS1, GASK1B, GATA6, GCNT2, GCSH, GDNF, GEMIN2, GET1, GFPT1, GFUS, GGH, GIN1, GJB3, GLB1, GLI3, GLRX3, GMPPB, GMPS, GNG7, GNL1, GOLT1B, GORASP2, GPC1, GPC2, GPM6B, GPR173, GPR39, GPRASP3, GPRC5A, GPSM3, GPX1, GRIA3, GSKIP, GSN, GSTM5, GSTO1, GTPBP3, GTSE1, GUF1, GULP1, GXYLT2, GYS1, H1-10, H1-2, H1-3, H4C9, H6PD, HACD2, HACL2, HAUS6, HDAC2, HDAC3, HECTD2, HEXA, HHIPL1, HIGD2A, HMBS, HMGB2, HMGCLL1, HROB, HS3ST1, HSPA5, HSPB1, HSPB2, HSPB7, HSPE1, HTR1B, HTR2A, HTRA1, HYOU1, IARS1, IDH3A, IFI27, IFNGR1, IFT140, IFT25, IFT57, IGDCC4, IGFBP6, IKBIP, IL11RA, ILF2, ILK, IMPA2, INF2, INHBA, INKA2, INPPL1, INSYN1, INTS10, IPO5, IRAK1BP1, IRGQ, ITGA4, ITGAV, ITGB1, ITGB2, ITGB5, JADE1, JAGN1, JKAMP, KALRN, KANK2, KATNB1, KCNAB1, KCNN4, KCTD9, KDELR3, KIAA1614, KIF15, KIF1C, KIF20B, KIF22, KIF26B, KIFC1, KLF5, KLHL22, KLHL26, KLHL42, KMT5A, KNL1, KNSTRN, KPNA6, KRTCAP2, LAMB1, LANCL3, LAP3, LAPTM5, LASP1, LAYN, LBH, LCLAT1, LDAH, LDHA, LEO1, LETMD1, LGALS1, LGALS3, LGR6, LHFPL6, LIF, LIN9, LMBRD2, LMLN, LMNB1, LMOD1, LPAR2, LPCAT4, LPP, LPXN, LRRC20, LRRC27, LRRC59, LRRC75B, LRRC8D, LRRFIP1, LRRN4CL, LSP1, LSS, LTA4H, LTBP1, LTBP3, LURAP1L, LYSMD2, LZIC, MANF, MAOA, MAP1A, MAP1S, MAP3K20, MAP3K5, MAP4K1, MAP9, MAPK13, MARS2, MATN2, MBOAT1, MCM5, MCM8, MCPH1, MCTP1, MDGA1, MDH2, MEA1, MEDAG, MEN1, MET, METRNL, METTL9, MEX3A, MFAP3L, MFAP5, MGAT3, MGMT, MICAL1, MICAL2, MICALL1, MID1IP1, MIF, MIX23, MLF2, MMD, MMGT1, MMP11, MMP19, MMP2, MPV17L, MPZL2, MPZL3, MRC2, MRGPRF, MRPL12, MRPL33, MRPL34, MRPS15, MSANTD3, MSH6, MTAP, MTFR1, MTHFD1, MTHFD1L, MTX2, MXRA8, MYADM, MYBL2, MYCBP, MYH10, MYL12A, MYL9, MYO5A, MYPOP, NAA50, NAB2, NANOS1, NANS, NAP1L1, NCAPD2, NCAPD3, NCS1, NDC1, NDN, NDUFA12, NECTIN1, NECTIN2, NEDD4, NEK2, NEK6, NEU1, NFATC4, NGF, NHERF1, NIBAN2, NID1, NID2, NME1, NMNAT3, NOTCH2, NOX4, NPAS2, NPR3, NPTN, NRCAM, NT5DC2, NT5DC3, NTAN1, NTMT1, NTPCR, NUBP1, NUDCD2, NUMBL, NUP155, NUP205, NUP35, NUP42, NUP43, NUP85, NUP93, NUSAP1, OMA1, ORC6, ORMDL1, OSBPL5, OSBPL8, OSR1, OST4, OXCT1, OXNAD1, P2RX5, P2RX7, P4HA1, P4HA2, P4HA3, PACSIN3, PAK1, PAK3, PALM, PALM3, PAPPA, PAQR7, PARD3, PARD6G, PARVA, PATJ, PAWR, PCBP4, PCDH7, PCK2, PCNA, PDGFC, PDGFRA, PDIA3, PDIA6, PDLIM2, PEG10, PFDN1, PFDN4, PFKM, PGAM1, PGAP2, PGLS, PGRMC1, PHB2, PHKA2, PHLDA1, PHLDA3, PHLDB2, PHOSPHO1, PHTF1, PI4K2A, PI4K2B, PIDD1, PIGA, PIGY, PIK3R2, PIN1, PIP4K2C, PITPNM1, PKMYT1, PKP2, PLA1A, PLAT, PLAU, PLCL1, PLEKHG3, PLIN3, PLK4, PLOD2, PLOD3, PLPPR2, PLSCR1, PLSCR2, PLXDC2, PLXNA3, PMP22, PNPLA7, POFUT2, POGLUT1, POLD4, POLE, POP1, PPA1, PPA2, PPFIBP1, PPIA, PPIB, PPM1H, PPM1L, PPP1R13L, PPP3R1, PRC1, PRDM5, PRDX2, PRELID3B, PREP, PRKAB2, PRKACA, PRKAR2A, PRKCD, PRKCSH, PRMT1, PRORP, PRRC1, PSAP, PSRC1, PSTPIP1, PTCHD4, PTER, PTGR2, PTGS2, PTPN13, PTPN14, PTPN7, PTPRN, PTRH2, PTX3, PWWP2B, PYCR2, PYGO1, QARS1, R3HDM1, R3HDM4, RAB11FIP5, RAB30, RAB34, RAB7B, RACK1, RAP2A, RASL11B, RASSF8, RBBP7, RBFOX2, RBPJ, RBPMS2, RCN2, RECQL4, RESF1, RGS12, RGS17, RHBDD1, RHOC, RHOQ, RHOU, RIN1, RND2, RNF128, RNF13, RNF150, RNF170, RNF26, RNFT1, ROCK2, ROR1, RP2, RPE, RPL14, RPL21, RPL27, RPL27A, RPL3, RPL4, RPL41, RPL5, RPL6, RPL7A, RPLP0, RPLP1, RPP30, RPS19, RPS23, RPS27L, RPS6KA3, RPTOR, RRM1, RRM2, RSPH3, RSRC1, RTN3, RTN4, RUNX2, S100A10, S100A11, S100A6, SACK1D, SAE1, SAMD14, SAMD4A, SAMD8, SARDH, SBK1, SCD, SDC1, SDC2, SEC11C, SEC22C, SEC23B, SEC24D, SEC61B, SELENOF, SELENOI, SELENON, SELENOS, SEMA3A, SEMA3E, SEMA5A, SERPINB9, SERPINI1, SESN3, SFR1, SFXN3, SGTB, SH3BP1, SH3BP4, SH3PXD2B, SHISA2, SHROOM1, SIDT2, SIGLEC10, SIPA1L1, SIVA1, SIX1, SKA2, SLC10A7, SLC19A1, SLC19A2, SLC1A6, SLC22A4, SLC25A10, SLC25A24, SLC25A40, SLC25A43, SLC25A5, SLC27A6, SLC2A10, SLC35B1, SLC39A13, SLC39A7, SLC4A2, SLC4A4, SLC4A7, SLC6A6, SLC6A8, SLC7A2, SLC7A6, SLCO4A1, SLIT2, SLIT3, SMAD9, SMARCC1, SMARCD3, SMC2, SMC4, SMO, SMYD5, SNAI1, SND1, SNN, SNRPA1, SNRPG, SNX14, SNX30, SNX4, SOCS5, SPAG5, SPC24, SPCS1, SPEG, SPG21, SPIDR, SPRR1A, SPSB1, SRC, SRM, SRP54, SRP72, SSBP2, SSC5D, SSR4, SSU72, ST3GAL2, ST6GALNAC4, ST6GALNAC6, ST7, STAMBPL1, STAU2, STBD1, STIL, STK38L, STK4, STMN1, STRADB, SUCLG1, SULF1, SYDE2, SYNC, SYNGAP1, SYVN1, TAB1, TACC3, TAGLN2, TAMM41, TARS3, TBC1D31, TBC1D7, TBC1D8B, TBL1XR1, TCP1, TDP2, TEAD1, TEAD2, TEAD3, TENT5B, TES, TFDP1, TFEB, TGFB1I1, TGFBR1, THBS1, THNSL1, THY1, THYN1, TIAM2, TIMELESS, TIMM8B, TIMP1, TIMP3, TIPIN, TKT, TM2D2, TMCO1, TMED2, TMEFF1, TMEFF2, TMEM129, TMEM164, TMEM165, TMEM167A, TMEM214, TMEM258, TMEM263, TMEM59, TMEM62, TMEM70, TMSB10, TMX3, TNC, TNFAIP2, TNK2, TNPO2, TPBG, TPD52, TPK1, TRABD2B, TRAF3IP2, TRAM2, TRAPPC2L, TRAPPC6A, TRMT2A, TRNP1, TROAP, TRPC6, TSC22D1, TSLIG3B, TSPAN5, TTC19, TTC7A, TTC8, TTLL1, TTLL12, TTYH2, TUBA1C, TUBB6, TUBG1, TULP4, TWIST2, TXNL4A, TYRO3, TYSND1, TYW1, UBE2C, UBE2M, UBE3B, UBTD2, UGT1A6, UHRF1, UNC119, UNC5C, UNG, USO1, USP13, USP20, USP47, VARS1, VASN, VCL, VDAC1, VDAC2, VEGFC, VGLL3, VIM, VLDLR, VMA21, VMP1, VSIR, VWA8, WASF1, WDR19, WDR41, WEE1, WLS, WNT5A, WNT9A, WSB2, XRCC6, YARS2, YIF1A, YIPF3, YME1L1, YWHAH, ZBTB47, ZBTB7B, ZDHHC13, ZFHX4, ZFPM2, ZGRF1, ZNF177, ZNF214, ZNF354A, ZNF410, ZNF490, ZNF512B, ZNF568, ZNF697, ZNF827, ZNF91, ZNHIT6, ZYX
Column: mmc1.xlsx-1HLRG-Table_1_Histone_lactylation_related_genes

Genes (7): ACTA2, CSRP2, FOS, MYH11, PLN, RGS5, SOD3
Column: mmc1.xlsx-2MSC_markers-Table_2_MSC_markers

Genes (45): AEBP1, ANXA1, ANXA2, AQP1, C1R, C1S, CAVIN2, CCL4, CCL5, CCN2, CD69, CD74, CFH, COL1A1, COL1A2, COL3A1, CXCR4, DCN, DDIT4, DUSP6, EGFL7, F2R, FN1, HLA-DPA1, HLA-DRA, HLA-DRB1, HSPE1, IFI27, IGFBP2, IGFBP3, IL32, IL33R, IL6ST, NHERF2, PLPP1, PLVAP, POSTN, S100A10, S100A13, S100A6, SERPINE1, SRGN, THBS1, TIMP1, VCAN
Column: mmc1.xlsx-2MSC_markers-Unnamed_2

Genes (200): A2M, ABCC9, ACTA2, ACTN1, ADAMTS1, ADAMTS4, ADCY3, ADGRA2, ADIRF, AEBP1, AKAP12, ANGPT1, ANO1, ANTXR1, ARHGAP10, ARHGAP42, ARHGEF17, ARHGEF7, BGN, C11orf96, C1QTNF1, C1R, CALD1, CAMK2N1, CAV1, CAV2, CAVIN1, CAVIN3, CCDC102B, CCN2, CD36, CD63, CDH6, CEBPD, CFH, CLMN, COL12A1, COL14A1, COL18A1, COL1A1, COL1A2, COL3A1, COL4A1, COL4A2, COL5A2, COL6A1, COL6A2, COL6A3, COX4I2, COX7A1, COXFA4L2, CPE, CPM, CRISPLD2, CSPG4, CSRP1, CSRP2, CST3, CYGB, DDR2, DKK3, DLC1, DST, DSTN, EBF1, EDIL3, EDNRA, EHD2, EID1, EPAS1, EPS8, FBLIM1, FBXO32, FHL5, FILIP1, FILIP1L, FKBP5, FLNA, FN1, FRMD3, FRZB, FSTL1, GGT5, GJA4, GJC1, GUCY1A1, GUCY1A2, GUCY1B1, HES4, HEYL, HIGD1B, ID3, ID4, IFITM3, IGFBP4, IGFBP7, INPP4B, IRAG1, ITGA1, ITGA7, ITGB1, JAG1, KANK2, KCNE4, KCNJ8, KLHL23, LAMB2, LGALS1, LGALS3BP, LHFPL6, LMOD1, LPP, LTBP1, LZTS1, MAP1B, MAP3K20, MCAM, MEF2C, MFGE8, MGP, MSRB3, MT1E, MT1M, MT2A, MYH11, MYL9, MYLK, MYO1B, NDRG2, NEURL1B, NEXN, NFASC, NID1, NOTCH3, NR2F1, NR2F2, NRARP, NRP1, NUDT4, OLFML2A, PACSIN2, PALLD, PARM1, PDE5A, PDGFA, PDGFRB, PDLIM3, PGF, PHLDA1, PLAC9, PLN, PLS3, PLXDC1, PMEPA1, PPP1R12B, PPP1R14A, PRKG1, PTEN, PTK2, PTN, PTP4A3, RASD1, RBPMS, RCAN2, RERG, RGS16, RGS5, RNF152, S1PR3, SDC2, SELENOM, SEPTIN4, SEPTIN7, SERPING1, SLC7A2, SLIT3, SMARCD3, SMOC2, SORT1, SPARC, SPARCL1, STEAP4, SYNPO2, TAGLN, TBX2, TGFB1I1, THY1, TIMP1, TINAGL1, TMEM38B, TNS1, TPM1, TPM2, TPM4, TPPP3, TSC22D1, UACA, UBA2, VCL, ZFHX3
Column: mmc1.xlsx-2MSC_markers-Unnamed_3

Genes (236): ACTA2, ADAMTS1, ADIRF, AGT, ANGPTL4, ANXA2, AP2S1, APOE, AQP1, ARHGDIB, ARL6IP1, ATP1B1, BAX, BGN, C12orf57, C1QTNF1, C6orf62, C7, CACYBP, CAMK2N1, CASQ2, CAV1, CAVIN2, CCDC80, CCDC85B, CCL2, CCL4, CCL5, CD248, CD63, CD69, CD74, CD93, CFH, CFLAR, CHCHD10, CHORDC1, CITED2, CLDN4, CLEC11A, CLIC1, CLK1, CLU, CNN1, COL1A1, COL1A2, COL3A1, COL4A1, COL4A2, COL5A1, COL6A1, COL6A2, COL6A3, COX4I1, COXFA4L2, CPE, CPM, CSRP1, CSRP2, CST3, CTHRC1, CTSC, CYGB, DCN, DNAJA1, DNAJB1, DNAJB4, DNAJB6, DSTN, ECRG4, EFEMP2, EGFL7, EGR1, EIF4A3, EVA1B, FABP4, FABP5, FAM107B, FBXO32, FHL5, FKBP5, FLNA, FLT1, FN1, FOSB, FOXS1, FTL, FXYD2, GAPDH, GDF15, GGT5, GLS, GNLY, GSTO1, HIGD1B, HLA-DPA1, HLA-DRA, HLA-DRB1, HNRNPH1, HSP90AA1, HSP90AB1, HSPA1A, HSPA8, HSPH1, ID1, ID4, IFNGR1, IGFBP3, IGFBP7, IL32, IRAG1, ITGA6, JAG1, JUND, KLF10, KLHL23, LBH, LDB3, LGALS1, LGALS3, LGI4, LHFPL6, LIFR, LMOD1, LPP, LUM, MAGED2, MAP1LC3B, MARCKS, MARCKSL1, MCAM, MGP, MIDN, MMP11, MORF4L2, MT-ND2, MT1E, MYH11, MYL9, MYLK, NASP, NIBAN1, NTRK2, PCOLCE, PDLIM2, PDLIM5, PGF, PLAC9, PLN, PLPP1, PLVAP, PLXDC1, PODXL, POSTN, PPIB, PPIC, PPP1R12B, PPP1R14B, PRDX4, PRDX5, PRSS23, PTPRB, PTPRC, RACK1, RAMP2, RASD1, RBP7, RCAN2, RERGL, RHOC, RNASE1, RPL10, RPL12, RPL13, RPL15, RPL29, RPL3, RPL7A, RPL8, RPLP0, RPS18, RPS19, RPS2, RPS26, RPS27L, RPS5, RPS8, RPS9, RTN4, S100A10, S100A11, S100A4, SAT1, SDC4, SDCBP, SERF2, SERPINF1, SERPINI1, SERTAD1, SLC12A1, SLC25A5, SLC25A6, SLC2A3, SLC3A2, SLC7A2, SLIT3, SLPI, SMOC2, SORT1, SPARC, SPARCL1, SPON2, SPP1, SULF1, TACSTD2, TAGLN, TAGLN2, TBC1D1, TGFB1I1, THY1, TIMP1, TM4SF1, TMEM204, TMEM38B, TMSB10, TPM2, TPM3, TPPP3, TRA2A, UACA, UBE2S, VCAN, WFDC2, WTAP, YWHAE, ZFHX3
Column: mmc1.xlsx-3DEGs_based_on_different_HLS-Unnamed_6

Genes (758): AARS1, ABHD2, ACAT2, ACOT13, ACOT2, ACOT7, ACTA2, ADAM15, ADAM19, ADAMTS2, ADCY3, ADCY7, ADK, ADORA2B, ADRA1B, ADRA2A, ADSS1, AEN, AGA, AGPAT1, AHCYL2, AIF1L, AK1, AK5, AKIP1, ALDH3B1, ALOX5, AMZ1, ANAPC4, ANK1, ANKRD52, ANO10, ANP32E, ANXA3, AP1S2, AP3S1, APBB1IP, APIP, ARF4, ARHGAP18, ARHGAP25, ARHGAP39, ARHGAP6, ARL11, ARL2, ARL3, ARPC5, ARSB, ASAP3, ASCC2, ASF1B, ATIC, ATOSB, ATP10A, ATP6AP1, ATP6AP2, ATP6V1C1, ATXN10, AVPR1A, AXL, B4GALNT1, BACE1, BAIAP2, BASP1, BBS12, BCKDK, BDKRB2, BDNF, BEX3, BHLHE41, BIN1, BIRC5, BIVM, BLTP3B, BMAL1, BMP1, BORA, BRD3OS, BRSK1, BSCL2, BTBD19, C11orf24, C18orf21, C1orf198, C6orf89, C9orf43, CA12, CACNB3, CADM4, CALD1, CALU, CAMK2G, CAPG, CAPN1, CARD9, CAV1, CAVIN1, CAVIN3, CBR3, CCDC34, CCDC88A, CCM2, CCN2, CCN4, CCN5, CCNE2, CD109, CD248, CD300LB, CDC25A, CDC25B, CDC34, CDC42BPG, CDCA3, CDCA7, CDCA7L, CDH3, CDK6, CDK8, CDKN2C, CDKN3, CDT1, CENPK, CEP170B, CEP19, CEP250, CERCAM, CERS2, CHAC1, CHD3, CHN1, CHST1, CHST11, CHST12, CIP2A, CITED2, CKS2, CLIP3, CLMP, CLSTN1, CNN2, CNOT9, CNPY2, COL16A1, COL1A1, COL1A2, COL4A2, COL5A1, COLEC12, COLGALT1, COMMD3, COQ3, COQ7, COQ9, CORO1C, CORO6, CPOX, CPQ, CS, CSF1, CSF2RA, CSPG4, CSRP1, CTBS, CTHRC1, CTSB, CTSD, CTSS, CTXN1, CUL7, CX3CL1, CXADR, CYB5R1, DAGLB, DAP, DBN1, DCAF4, DCBLD2, DCLK1, DCTD, DCXR, DDB1, DDIT4L, DDX39A, DEF6, DEPDC1, DGLUCY, DHFR, DHPS, DHRS9, DIAPH2, DLG1, DLG3, DNAJC10, DNAJC25, DNASE1L1, DOCK11, DOK5, DOLPP1, DPEP1, DSN1, DSTN, DTNB, DUSP4, DUSP5, DYNC2I1, DZIP1L, E2F7, ECHDC1, EEF1D, EEF2K, EFEMP2, EGFR, EHD2, EIF1AX, EIF4E, EIF4G1, EIF5A, ELFN1, ELMO1, ELMO2, ELOVL6, EMB, EMILIN2, EMP1, EMX2, ENO1, EPB41L1, EPB41L4A, EPHB2, EPHB3, EPRS1, ERCC1, ERO1B, ETFRF1, EXTL2, F3, FABP5, FADS3, FAF2, FAM110C, FAM114A1, FAM174C, FAM234B, FAM89B, FANCI, FANCL, FARP1, FARP2, FBXO17, FBXO34, FEZ1, FGD1, FGF2, FHL1, FHL3, FJX1, FKBP10, FLNB, FLNC, FLRT2, FMOD, FMR1, FOXC2, FOXM1, FOXS1, FRAS1, FRK, FRY, FSCN1, FSTL1, FTL, FZD2, FZD7, GALE, GALK2, GALM, GALNS, GALNT10, GALNT2, GAPDH, GAREM2, GASK1B, GATA6, GCNT2, GDNF, GFPT1, GGH, GIN1, GJB3, GLB1, GNG7, GNL1, GPM6B, GPR39, GPRC5A, GPSM3, GPX1, GSKIP, GSN, GSTM5, GSTO1, GTPBP3, GTSE1, GUF1, GULP1, GXYLT2, GYS1, H1-10, H1-2, H4C9, H6PD, HACD2, HACL2, HAUS6, HDAC2, HDAC3, HROB, HS3ST1, HSPB1, HSPB7, HTRA1, HYOU1, IARS1, IDH3A, IFI27, IFNGR1, IFT140, IFT25, IFT57, IGDCC4, IKBIP, ILF2, IMPA2, INF2, INHBA, INSYN1, INTS10, IPO5, IRAK1BP1, ITGA4, ITGAV, ITGB2, ITGB5, JADE1, JAGN1, JKAMP, KALRN, KANK2, KCNAB1, KCNN4, KCTD9, KIF15, KIF1C, KIF20B, KIF26B, KIFC1, KLF5, KLHL26, KLHL42, KNL1, KPNA6, KRTCAP2, LAMB1, LAPTM5, LAYN, LBH, LDAH, LDHA, LGALS1, LGALS3, LGR6, LHFPL6, LIF, LMBRD2, LMNB1, LMOD1, LPAR2, LPCAT4, LPXN, LRRC20, LRRC75B, LRRC8D, LRRFIP1, LRRN4CL, LSP1, LSS, LTA4H, LTBP1, LTBP3, LURAP1L, LYSMD2, LZIC, MAOA, MAP1S, MAP3K20, MAP4K1, MAP9, MARS2, MATN2, MCM5, MCM8, MCPH1, MCTP1, MDH2, MET, METRNL, MFAP3L, MGAT3, MICAL1, MICAL2, MID1IP1, MLF2, MMGT1, MMP11, MMP19, MPZL2, MRC2, MRGPRF, MRPL33, MRPL34, MSANTD3, MTFR1, MTHFD1, MTHFD1L, MTX2, MXRA8, MYADM, MYBL2, MYCBP, MYH10, NAA50, NANOS1, NANS, NAP1L1, NCS1, NDC1, NECTIN1, NECTIN2, NEDD4, NEK2, NEK6, NFATC4, NGF, NHERF1, NID1, NID2, NME1, NMNAT3, NOX4, NPTN, NRCAM, NT5DC3, NTAN1, NTMT1, NUMBL, NUP85, NUP93, OMA1, ORC6, ORMDL1, OSBPL8, OXCT1, OXNAD1, P2RX7, P4HA1, P4HA2, P4HA3, PACSIN3, PALM, PALM3, PAPPA, PAQR7, PARD3, PARVA, PATJ, PAWR, PCBP4, PCDH7, PCK2, PDGFRA, PDIA3, PEG10, PFDN1, PFDN4, PFKM, PGAM1, PGLS, PHB2, PHKA2, PHLDA1, PHLDA3, PHLDB2, PHOSPHO1, PI4K2A, PI4K2B, PIDD1, PIP4K2C, PITPNM1, PKMYT1, PLA1A, PLAT, PLAU, PLCL1, PLEKHG3, PLK4, PLOD2, PLOD3, PLPPR2, PLXDC2, PLXNA3, PMP22, PNPLA7, POFUT2, POLD4, POLE, PPA2, PPIA, PPIB, PPM1H, PPM1L, PPP1R13L, PPP3R1, PRDM5, PRDX2, PRELID3B, PREP, PRKAB2, PRKAR2A, PRKCD, PRKCSH, PRMT1, PSRC1, PSTPIP1, PTCHD4, PTER, PTGS2, PTPN13, PTPN14, PTPN7, PTPRN, PTRH2, PTX3, PWWP2B, PYGO1, QARS1, RAB11FIP5, RAB7B, RACK1, RAP2A, RASL11B, RASSF8, RCN2, RECQL4, RESF1, RGS12, RHOU, RIN1, RND2, RNF150, RNF26, RNFT1, ROCK2, RP2, RPE, RPL27, RPL27A, RPL3, RPL4, RPL41, RPL5, RPL6, RPL7A, RPLP0, RPLP1, RPS19, RPS27L, RRM2, RSPH3, RSRC1, RTN3, RTN4, RUNX2, S100A10, S100A11, S100A6, SAMD14, SAMD4A, SARDH, SBK1, SCD, SDC1, SDC2, SEC22C, SEC23B, SEC24D, SEC61B, SELENOF, SELENOI, SELENON, SEMA5A, SERPINB9, SERPINI1, SESN3, SFR1, SFXN3, SH3BP1, SH3BP4, SH3PXD2B, SHISA2, SHROOM1, SIDT2, SIGLEC10, SIVA1, SIX1, SKA2, SLC19A1, SLC19A2, SLC22A4, SLC25A10, SLC25A24, SLC25A40, SLC25A43, SLC25A5, SLC39A13, SLC39A7, SLC4A2, SLC4A4, SLC6A6, SLC6A8, SLC7A6, SLIT2, SMAD9, SMARCC1, SMARCD3, SMC2, SMC4, SMO, SNAI1, SND1, SNN, SNRPA1, SNX14, SNX30, SNX4, SPC24, SPCS1, SPSB1, SRM, SRP54, SSR4, SSU72, ST3GAL2, STAMBPL1, STAU2, STBD1, STIL, STK38L, STK4, STMN1, STRADB, SUCLG1, SULF1, SYDE2, SYNC, SYNGAP1, SYVN1, TAB1, TACC3, TAGLN2, TARS3, TBC1D7, TBL1XR1, TCP1, TDP2, TEAD1, TEAD2, TEAD3, TENT5B, TES, TFDP1, TGFB1I1, THBS1, THNSL1, THY1, TIMELESS, TIMP1, TIMP3, TM2D2, TMCO1, TMED2, TMEM129, TMEM164, TMEM214, TMEM258, TMEM59, TMSB10, TMX3, TNC, TNFAIP2, TNK2, TPD52, TPK1, TRABD2B, TRAF3IP2, TRAPPC2L, TRAPPC6A, TRMT2A, TRNP1, TROAP, TRPC6, TSC22D1, TSLIG3B, TSPAN5, TTC19, TTC7A, TTC8, TTLL1, TTYH2, TUBA1C, TUBB6, TUBG1, TULP4, TYRO3, UBE2C, UBE2M, UBE3B, UBTD2, UHRF1, UNC119, UNG, USP13, USP20, USP47, VCL, VDAC2, VEGFC, VGLL3, VIM, VLDLR, VMP1, VSIR, VWA8, WASF1, WDR41, WEE1, WLS, WNT5A, WNT9A, XRCC6, YWHAH, ZBTB47, ZBTB7B, ZGRF1, ZNF354A, ZNF697, ZNF91, ZYX
Column: mmc1.xlsx-5TCGA_diif_gene-Table_5_Differentially_expressed_genes_between_Tumor_and_Normal_tissue

Genes (55): ADORA2A, ARG1, BTLA, BTN3A1, BTN3A2, CD28, CD40, CD40LG, CD70, CTLA4, CX3CL1, CXCL9, EDNRB, ENTPD1, GZMA, HLA-A, HLA-B, HLA-C, HLA-DPA1, HLA-DPB1, HLA-DQA1, HLA-DQA2, HLA-DQB1, HLA-DQB2, HLA-DRA, HLA-DRB1, HLA-DRB5, HMGB1, ICAM1, ICOS, IDO1, IFNA1, IFNA2, IFNG, IL10, IL13, IL1A, IL1B, IL2, IL4, KIR2DL1, KIR2DL3, KIR2DL4, LAG3, MICA, MICB, PRF1, SELP, SLAMF7, TGFB1, TIGIT, TLR4, TNF, VEGFA, VEGFB
Column: mmc1.xlsx-6Immunomodulators-Table_6_Gene_list_of_IMs

Genes (76): ADORA2A, ARG1, BTLA, BTN3A1, BTN3A2, CCL5, CD27, CD274, CD276, CD28, CD40, CD40LG, CD70, CD80, CTLA4, CX3CL1, CXCL10, CXCL9, EDNRB, ENTPD1, GZMA, HAVCR2, HLA-A, HLA-B, HLA-C, HLA-DPA1, HLA-DPB1, HLA-DQA1, HLA-DQA2, HLA-DQB1, HLA-DQB2, HLA-DRA, HLA-DRB1, HLA-DRB5, HMGB1, ICAM1, ICOS, ICOSLG, IDO1, IFNA1, IFNA2, IFNG, IL10, IL12A, IL13, IL1A, IL1B, IL2, IL2RA, IL4, ITGB2, KIR2DL1, KIR2DL3, KIR2DL4, LAG3, MICA, MICB, PDCD1, PDCD1LG2, PRF1, SELP, SLAMF7, TGFB1, TIGIT, TLR4, TNF, TNFRSF14, TNFRSF18, TNFRSF4, TNFRSF9, TNFSF4, TNFSF9, VEGFA, VEGFB, VSIR, VTCN1
Column: mmc1.xlsx-6Immunomodulators-Unnamed_1

Genes (1115): AARS1, ABHD15, ABHD2, ACAT2, ACOT13, ACOT2, ACOT7, ACOT9, ACTA2, ADAM10, ADAM15, ADAM19, ADAMTS2, ADCY3, ADCY7, ADCYAP1R1, ADK, ADORA2B, ADRA1B, ADRA2A, ADSS1, AEBP1, AEN, AFAP1, AFF2, AGA, AGPAT1, AGPS, AHCYL2, AHDC1, AHNAK, AIF1L, AK1, AK4, AK5, AK6, AKIP1, ALDH3B1, ALG5, ALG8, ALMS1, ALOX5, AMZ1, ANAPC4, ANK1, ANKRD34A, ANKRD52, ANO10, ANP32E, ANXA3, AP1S1, AP1S2, AP3S1, APBB1IP, APCDD1, APIP, ARF4, ARFIP2, ARHGAP18, ARHGAP25, ARHGAP39, ARHGAP6, ARL1, ARL11, ARL2, ARL3, ARL6IP4, ARPC1B, ARPC4, ARPC5, ARSB, ASAP3, ASCC1, ASCC2, ASF1B, ATIC, ATOSB, ATP10A, ATP6AP1, ATP6AP2, ATP6V0C, ATP6V1C1, ATXN10, AUNIP, AVPR1A, AXL, B4GALNT1, BACE1, BAIAP2, BASP1, BBS12, BBS5, BCKDK, BDKRB2, BDNF, BEX3, BHLHE40, BHLHE41, BIN1, BIRC5, BIVM, BLTP3B, BMAL1, BMP1, BMPER, BOLA3, BORA, BRD3OS, BRSK1, BSCL2, BSG, BTBD19, BTBD8, BUD31, C11orf24, C18orf21, C19orf33, C1orf198, C6orf89, C9orf43, CA12, CACNA2D1, CACNB3, CAD, CADM4, CALD1, CALU, CAMK2G, CAP2, CAPG, CAPN1, CAPZB, CARD9, CAV1, CAVIN1, CAVIN3, CBR3, CC2D1B, CCDC34, CCDC6, CCDC88A, CCM2, CCN2, CCN4, CCN5, CCNE2, CCT7, CD109, CD24, CD248, CD300LB, CDC25A, CDC25B, CDC34, CDC42BPG, CDC42SE1, CDCA3, CDCA7, CDCA7L, CDH3, CDIPT, CDK4, CDK5, CDK6, CDK8, CDKN2C, CDKN3, CDT1, CEBPZOS, CENPK, CENPN, CEP170B, CEP19, CEP250, CERCAM, CERS2, CFAP410, CFAP418, CFAP45, CFL1, CHAC1, CHD3, CHN1, CHST1, CHST11, CHST12, CIP2A, CITED2, CKS2, CLBA1, CLCF1, CLIP3, CLMP, CLSTN1, CNN2, CNNM4, CNOT12, CNOT9, CNPY2, COL16A1, COL1A1, COL1A2, COL24A1, COL4A2, COL5A1, COL7A1, COLEC12, COLGALT1, COMMD3, COP1, COPA, COPB2, COPG1, COPS7B, COQ3, COQ7, COQ9, CORO1C, CORO6, CPEB1, CPOX, CPQ, CREB3, CRELD1, CRISPLD2, CRLF1, CS, CSF1, CSF2RA, CSNK1G1, CSPG4, CSRP1, CTBS, CTC1, CTHRC1, CTSA, CTSB, CTSD, CTSS, CTXN1, CUEDC2, CUL7, CUX1, CX3CL1, CXADR, CYB5R1, DACT3, DAGLB, DAP, DBN1, DCAF4, DCBLD2, DCLK1, DCTD, DCTPP1, DCXR, DDB1, DDIT4L, DDX39A, DEF6, DEF8, DENR, DEPDC1, DERA, DGLUCY, DHFR, DHPS, DHRS13, DHRS9, DIAPH2, DKK2, DLG1, DLG3, DLG4, DNAJB11, DNAJC10, DNAJC25, DNASE1L1, DNMT3A, DOCK11, DOK5, DOLPP1, DPEP1, DSN1, DSTN, DTNB, DTWD1, DUS2, DUSP18, DUSP4, DUSP5, DUT, DYNC2I1, DYNLRB1, DYNLT2B, DZIP1L, E2F7, EBAG9, ECHDC1, EDEM1, EEF1D, EEF1G, EEF2K, EFEMP2, EGFR, EHD2, EIF1AX, EIF2S1, EIF4E, EIF4G1, EIF5A, ELAPOR2, ELFN1, ELMO1, ELMO2, ELOVL1, ELOVL6, ELP2, EMB, EMILIN2, EMP1, EMX2, ENC1, ENO1, ENO3, ENOPH1, ENTPD7, EPB41L1, EPB41L4A, EPHA2, EPHB2, EPHB3, EPRS1, ERCC1, EREG, ERO1B, ESYT2, ETFRF1, EXOC4, EXT2, EXTL2, F3, FABP5, FADS3, FAF2, FAM110C, FAM114A1, FAM131A, FAM168A, FAM174C, FAM20C, FAM217B, FAM234B, FAM89B, FAM91A1, FANCI, FANCL, FANCM, FARP1, FARP2, FBLN2, FBXO17, FBXO34, FEZ1, FGD1, FGF2, FGFR1, FGFRL1, FHL1, FHL3, FILIP1L, FJX1, FKBP10, FKBP2, FLNB, FLNC, FLRT2, FMOD, FMR1, FOXC2, FOXM1, FOXS1, FRAS1, FRK, FRMD6, FRY, FSCN1, FSTL1, FTL, FZD2, FZD7, GABRB1, GALE, GALK2, GALM, GALNS, GALNT10, GALNT2, GAPDH, GAREM2, GARS1, GASK1B, GATA6, GCNT2, GCSH, GDNF, GEMIN2, GET1, GFPT1, GFUS, GGH, GIN1, GJB3, GLB1, GLI3, GLRX3, GMPPB, GMPS, GNG7, GNL1, GOLT1B, GORASP2, GPC1, GPC2, GPM6B, GPR173, GPR39, GPRASP3, GPRC5A, GPSM3, GPX1, GRIA3, GSKIP, GSN, GSTM5, GSTO1, GTPBP3, GTSE1, GUF1, GULP1, GXYLT2, GYS1, H1-2, H1-3, H4C9, H6PD, HACD2, HACL2, HAUS6, HDAC2, HDAC3, HECTD2, HEXA, HHIPL1, HIGD2A, HMBS, HMGB2, HMGCLL1, HROB, HS3ST1, HSPA5, HSPB1, HSPB2, HSPB7, HSPE1, HTR1B, HTR2A, HTRA1, HYOU1, IARS1, IDH3A, IFI27, IFNGR1, IFT140, IFT25, IFT57, IGDCC4, IGFBP6, IKBIP, IL11RA, ILF2, ILK, IMPA2, INF2, INHBA, INKA2, INPPL1, INSYN1, INTS10, IPO5, IRAK1BP1, IRGQ, ITGA4, ITGAV, ITGB1, ITGB2, ITGB5, JADE1, JAGN1, JKAMP, KALRN, KANK2, KATNB1, KCNAB1, KCNN4, KCTD9, KDELR3, KIAA1614, KIF15, KIF1C, KIF20B, KIF22, KIF26B, KIFC1, KLF5, KLHL22, KLHL26, KLHL42, KMT5A, KNL1, KNSTRN, KPNA6, KRTCAP2, LAMB1, LANCL3, LAP3, LAPTM5, LASP1, LAYN, LBH, LCLAT1, LDAH, LDHA, LEO1, LETMD1, LGALS1, LGALS3, LGR6, LHFPL6, LIF, LIN9, LMBRD2, LMLN, LMNB1, LMOD1, LPAR2, LPCAT4, LPP, LPXN, LRRC20, LRRC27, LRRC59, LRRC75B, LRRC8D, LRRFIP1, LRRN4CL, LSP1, LSS, LTA4H, LTBP1, LTBP3, LURAP1L, LYSMD2, LZIC, MANF, MAOA, MAP1A, MAP1S, MAP3K20, MAP3K5, MAP4K1, MAP9, MAPK13, MARS2, MATN2, MBOAT1, MCM5, MCM8, MCPH1, MCTP1, MDGA1, MDH2, MEA1, MEDAG, MEN1, MET, METRNL, METTL9, MEX3A, MFAP3L, MFAP5, MGAT3, MGMT, MICAL1, MICAL2, MICALL1, MID1IP1, MIF, MIX23, MLF2, MMD, MMGT1, MMP11, MMP19, MMP2, MPV17L, MPZL2, MPZL3, MRC2, MRGPRF, MRPL12, MRPL33, MRPL34, MRPS15, MSANTD3, MSH6, MTAP, MTFR1, MTHFD1, MTHFD1L, MTX2, MXRA8, MYADM, MYBL2, MYCBP, MYH10, MYL12A, MYL9, MYO5A, MYPOP, NAA50, NAB2, NANOS1, NANS, NAP1L1, NCAPD2, NCAPD3, NCS1, NDC1, NDN, NDUFA12, NECTIN1, NECTIN2, NEDD4, NEK2, NEK6, NEU1, NFATC4, NGF, NHERF1, NIBAN2, NID1, NID2, NME1, NMNAT3, NOTCH2, NOX4, NPAS2, NPR3, NPTN, NRCAM, NT5DC2, NT5DC3, NTAN1, NTMT1, NTPCR, NUBP1, NUDCD2, NUMBL, NUP155, NUP205, NUP35, NUP42, NUP43, NUP85, NUP93, NUSAP1, OMA1, ORC6, ORMDL1, OSBPL5, OSBPL8, OSR1, OST4, OXCT1, OXNAD1, P2RX5, P2RX7, P4HA1, P4HA2, P4HA3, PACSIN3, PAK1, PAK3, PALM, PALM3, PAPPA, PAQR7, PARD3, PARD6G, PARVA, PATJ, PAWR, PCBP4, PCDH7, PCK2, PCNA, PDGFC, PDGFRA, PDIA3, PDIA6, PDLIM2, PEG10, PFDN1, PFDN4, PFKM, PGAM1, PGAP2, PGLS, PGRMC1, PHB2, PHKA2, PHLDA1, PHLDA3, PHLDB2, PHOSPHO1, PHTF1, PI4K2A, PI4K2B, PIDD1, PIGA, PIGY, PIK3R2, PIN1, PIP4K2C, PITPNM1, PKMYT1, PKP2, PLA1A, PLAT, PLAU, PLCL1, PLEKHG3, PLIN3, PLK4, PLOD2, PLOD3, PLPPR2, PLSCR1, PLSCR2, PLXDC2, PLXNA3, PMP22, PNPLA7, POFUT2, POGLUT1, POLD4, POLE, POP1, PPA1, PPA2, PPFIBP1, PPIA, PPIB, PPM1H, PPM1L, PPP1R13L, PPP3R1, PRC1, PRDM5, PRDX2, PRELID3B, PREP, PRKAB2, PRKACA, PRKAR2A, PRKCD, PRKCSH, PRMT1, PRORP, PRRC1, PSAP, PSRC1, PSTPIP1, PTCHD4, PTER, PTGR2, PTGS2, PTPN13, PTPN14, PTPN7, PTPRN, PTRH2, PTX3, PWWP2B, PYCR2, PYGO1, QARS1, R3HDM1, R3HDM4, RAB11FIP5, RAB30, RAB34, RAB7B, RACK1, RAP2A, RASL11B, RASSF8, RBBP7, RBFOX2, RBPJ, RBPMS2, RCN2, RECQL4, RESF1, RGS12, RGS17, RHBDD1, RHOC, RHOQ, RHOU, RIN1, RND2, RNF128, RNF13, RNF150, RNF170, RNF26, RNFT1, ROCK2, ROR1, RP2, RPE, RPL14, RPL21, RPL27, RPL27A, RPL3, RPL4, RPL41, RPL5, RPL6, RPL7A, RPLP0, RPLP1, RPP30, RPS19, RPS23, RPS27L, RPS6KA3, RPTOR, RRM1, RRM2, RSPH3, RSRC1, RTN3, RTN4, RUNX2, S100A10, S100A11, S100A6, SACK1D, SAE1, SAMD14, SAMD4A, SAMD8, SARDH, SBK1, SCD, SDC1, SDC2, SEC11C, SEC22C, SEC23B, SEC24D, SEC61B, SELENOF, SELENOI, SELENON, SELENOS, SEMA3A, SEMA3E, SEMA5A, SERPINB9, SERPINI1, SESN3, SFR1, SFXN3, SGTB, SH3BP1, SH3BP4, SH3PXD2B, SHISA2, SHROOM1, SIDT2, SIGLEC10, SIPA1L1, SIVA1, SIX1, SKA2, SLC10A7, SLC19A1, SLC19A2, SLC1A6, SLC22A4, SLC25A10, SLC25A24, SLC25A40, SLC25A43, SLC25A5, SLC27A6, SLC2A10, SLC35B1, SLC39A13, SLC39A7, SLC4A2, SLC4A4, SLC4A7, SLC6A6, SLC6A8, SLC7A2, SLC7A6, SLCO4A1, SLIT2, SLIT3, SMAD9, SMARCC1, SMARCD3, SMC2, SMC4, SMO, SMYD5, SNAI1, SND1, SNN, SNRPA1, SNRPG, SNX14, SNX30, SNX4, SOCS5, SPAG5, SPC24, SPCS1, SPEG, SPG21, SPIDR, SPRR1A, SPSB1, SRC, SRM, SRP54, SRP72, SSBP2, SSC5D, SSR4, SSU72, ST3GAL2, ST6GALNAC4, ST6GALNAC6, ST7, STAMBPL1, STAU2, STBD1, STIL, STK38L, STK4, STMN1, STRADB, SUCLG1, SULF1, SYDE2, SYNC, SYNGAP1, SYVN1, TAB1, TACC3, TAGLN2, TAMM41, TARS3, TBC1D31, TBC1D7, TBC1D8B, TBL1XR1, TCP1, TDP2, TEAD1, TEAD2, TEAD3, TENT5B, TES, TFDP1, TFEB, TGFB1I1, TGFBR1, THBS1, THNSL1, THY1, THYN1, TIAM2, TIMELESS, TIMM8B, TIMP1, TIMP3, TIPIN, TKT, TM2D2, TMCO1, TMED2, TMEFF1, TMEFF2, TMEM129, TMEM164, TMEM165, TMEM167A, TMEM214, TMEM258, TMEM263, TMEM59, TMEM62, TMEM70, TMSB10, TMX3, TNC, TNFAIP2, TNK2, TNPO2, TPBG, TPD52, TPK1, TRABD2B, TRAF3IP2, TRAM2, TRAPPC2L, TRAPPC6A, TRMT2A, TRNP1, TROAP, TRPC6, TSC22D1, TSLIG3B, TSPAN5, TTC19, TTC7A, TTC8, TTLL1, TTLL12, TTYH2, TUBA1C, TUBB6, TUBG1, TULP4, TWIST2, TXNL4A, TYRO3, TYSND1, TYW1, UBE2C, UBE2M, UBE3B, UBTD2, UGT1A6, UHRF1, UNC119, UNC5C, UNG, USO1, USP13, USP20, USP47, VARS1, VASN, VCL, VDAC1, VDAC2, VEGFC, VGLL3, VIM, VLDLR, VMA21, VMP1, VSIR, VWA8, WASF1, WDR19, WDR41, WEE1, WLS, WNT5A, WNT9A, WSB2, XRCC6, YARS2, YIF1A, YIPF3, YME1L1, YWHAH, ZBTB47, ZBTB7B, ZDHHC13, ZFHX4, ZFPM2, ZGRF1, ZNF177, ZNF214, ZNF354A, ZNF410, ZNF490, ZNF512B, ZNF568, ZNF697, ZNF827, ZNF91, ZNHIT6, ZYX
Column: mmc1.xlsx-7Random_forest_results-Table_7_Random_forest_results

Paper: PMC11259888
